Paper: PMC10120716
Source: Rummagene, which extracts columns of genes from supplementary tables. Genes are given as human symbols even where the study used another organism, and not in the table's order.

Column: media-1.xlsx-Supplementary_Table3-gene
Caption: with marker genes that were enriched for ribosomal genes were filtered from the data (**Supplementary Tables 1**)
Genes (690): ABAT, ABCA5, ABCC4, ABI3BP, ACER3, ACTB, ACVR2A, ADAM9, ADAMTS6, ADAMTSL1, ADARB2, ADCY2, ADGRB3, ADGRL2, ADGRV1, AFAP1, AFDN, AFF2, AGBL1, AKAP12, AKAP6, ALPK2, ANK2, ANK3, ANKRD1, ANKRD44, ANKS1B, ANO2, ANOS1, ANTXR1, ANXA2, AOPEP, APBA1, APBB2, APOE, APOLD1, ARHGAP32, ARHGAP6, ARHGEF4, ARL4A, ASPM, ASXL3, ATAD2, ATP5F1B, ATP8A1, ATP8A2, ATRNL1, AUTS2, BACH2, BASP1, BAZ2B, BCKDHB, BCL2, BICD1, BICDL1, BMP7, BRINP1, BRINP3, BRIP1, C1GALT1, C1orf21, C21orf58, CACNA1B, CACNA1C, CACNA2D1, CACNA2D3, CACNB2, CADM1, CADPS, CADPS2, CALCR, CALD1, CAMK2D, CAMTA1, CANX, CARMIL1, CASK, CBFA2T2, CBLB, CCDC88A, CCNB1, CCSER1, CCT2, CD47, CDC14A, CDH10, CDH11, CDH12, CDH18, CDH6, CDH7, CDH8, CDH9, CDK14, CDKL5, CELF2, CELF4, CEMIP2, CENPE, CENPF, CEP170, CERS6, CHKA, CHL1, CHRM3, CKB, CLASP2, CLIP1, CLSTN2, CLVS2, CMTM7, CNR1, CNTLN, CNTN1, CNTN2, CNTN4, CNTN5, CNTN6, CNTNAP2, CNTNAP5, COL11A1, COL2A1, COL4A5, CPE, CPEB2, CPEB3, CPEB4, CPNE4, CRACD, CRIM1, CRYBG3, CSMD3, CSRNP3, CTIF, CTNNA3, CTTNBP2, CUX2, DAAM1, DACH1, DBN1, DCC, DCDC1, DCLK1, DCX, DDAH1, DDX17, DDX5, DGKB, DGKI, DHX9, DIAPH2, DLGAP1, DLGAP2, DLK1, DMD, DNER, DNM3, DOCK3, DOCK4, DOK5, DOK6, DOP1A, DPYD, DSCAM, DTNA, DYNC1I1, EBF1, EBF2, EBF3, EDIL3, EDNRB, EEF1A1, EFNA5, EIF4A1, ELAPOR2, ELAVL2, ELAVL4, ELL2, EMB, EML6, ENO1, ENOX1, ENOX2, EPB41, EPB41L3, EPB41L4A, EPHA3, EPHA4, EPHA5, EPHA6, EPHA7, EPHB1, EPS8, ERBB4, ERC2, EVL, EXT1, EYA2, EYA4, FAM171B, FAM184A, FBN2, FBXO32, FGF12, FGF14, FGFR1, FHIT, FIGN, FLNB, FMN1, FMN2, FNBP1L, FNIP1, FOXN2, FOXN3, FOXO1, FRAS1, FRMD3, FRMD4A, FRMD5, FRY, FSIP2, FSTL5, FTH1, FUS, FUT9, G3BP1, GAB1, GABRB3, GABRG3, GALNT17, GALNT18, GALNTL6, GAP43, GAPDH, GLCCI1, GLCE, GLIS3, GLRA2, GLRA3, GNG2, GPC4, GPC5, GPC6, GPM6A, GPM6B, GPR137C, GPRIN3, GRB10, GREB1, GREM2, GRIA1, GRIA2, GRIA3, GRIA4, GRID1, GRIK1, GRIK2, GRIK4, GRIN2A, GRM3, GRM7, GUCY1A2, GULP1, H2AZ1, HECW1, HELLS, HERC1, HERC4, HES6, HINT1, HLA-B, HMGB1, HMGB2, HMGCS1, HMGN2, HNRNPA1, HNRNPA2B1, HNRNPK, HNRNPM, HS3ST3A1, HS3ST5, HSP90AA1, HSP90AB1, HSP90B1, HSPA8, IGF2BP1, IGFBP2, IGFBP3, IGFBP5, IGSF11, IL1RAPL1, IL7, ILDR2, IQCJ-SCHIP1, ITGB8, JAKMIP2, JAM2, KALRN, KANK1, KCNB2, KCND2, KCNH1, KCNH5, KCNH7, KCNIP4, KCNMA1, KCTD16, KHDRBS2, KIDINS220, KIF21A, KIF5C, KIFAP3, KIRREL3, KLF12, KLF7, KLHL1, KLHL13, KLHL24, KLHL32, KPNA2, LAMA1, LAMA4, LDB2, LDHB, LDLRAD4, LGR4, LHFPL6, LHX1, LIMCH1, LINGO2, LPP, LRCH2, LRFN5, LRP1B, LRP2, LRRC7, LRRTM3, LRRTM4, LSAMP, LUZP2, LYST, MAGI2, MALT1, MAML3, MAP3K13, MAP6, MAPK10, MAPK4, MAPRE2, MAPT, MARCKS, MARCKSL1, MCM7, MDGA2, MDK, MEGF10, MGAT4C, MGST1, MID1, MKI67, MMRN1, MMS22L, MRC2, MT-CO1, MTMR7, MTSS1, MTTP, MTUS2, MYCBP2, MYO1B, MYT1, MYT1L, NALF1, NAP1L1, NASP, NAV1, NAV3, NBEA, NCAM1, NCAM2, NCKAP5, NCOA1, NDNF, NDST4, NEBL, NECTIN3, NEDD4L, NEGR1, NELL1, NELL2, NETO1, NFASC, NFIA, NFIB, NHSL2, NIN, NINL, NKAIN1, NKAIN2, NKAIN3, NLGN1, NMNAT2, NMU, NOS1AP, NOVA1, NRG1, NRIP1, NRXN1, NRXN3, NSG2, NTM, NTNG1, NTRK2, NXPH1, NYAP2, OCA2, OLFM3, ONECUT1, P2RX3, P3H2, PACRG, PAK3, PAK5, PALLD, PAPPA, PARD3, PARP8, PATJ, PAWR, PAX3, PAX6, PBX1, PBX3, PCDH11X, PCDH15, PCDH19, PCDH7, PCDH9, PCLO, PCNA, PCSK5, PDE10A, PDE1A, PDE1C, PDE3A, PDE4D, PDE7B, PDE8B, PDIA3, PDIA4, PDIA6, PDZRN3, PELI2, PEX5L, PHACTR1, PHACTR2, PHACTR3, PHC2, PHGDH, PHYHIPL, PID1, PKIA, PLCB1, PLCB4, PLCH1, PLCL1, PLEKHA6, PLEKHG4B, PLPPR1, PLXDC2, PLXNA2, PLXNA4, PODXL, POU2F2, POU6F2, PPFIA2, PPIA, PPIB, PPP2R2B, PPP3CA, PRAG1, PRDM5, PREX1, PRICKLE2, PRKCA, PRKG1, PRMT8, PRR16, PRTG, PRUNE2, PSD3, PTCHD4, PTMA, PTPN13, PTPRD, PTPRG, PTPRM, PTPRN2, PTPRO, PTX3, QKI, RAB31, RAB3C, RALGPS2, RALYL, RAN, RAPGEF6, RASGEF1B, RBFOX2, RBM20, RBMS3, RCAN2, RCN1, RCN2, RERE, RFX4, RGS20, RGS6, RHBDL3, RIMBP2, RIMS1, RIN2, RIPOR2, RND3, RNF217, RNF220, RNF24, ROBO1, ROBO2, ROBO3, RPL11, RPL14, RPL15, RPL19, RPL21, RPL24, RPL28, RPL32, RPL35A, RPL7A, RPL8, RPN2, RPS11, RPS12, RPS13, RPS15A, RPS16, RPS17, RPS2, RPS23, RTN1, RTN4, RUNDC3B, RUNX1T1, RYR2, SALL2, SALL4, SAMD12, SAMD4A, SAMD5, SASH1, SCG3, SCN1A, SCN2A, SCN3A, SEMA6D, SENP7, SERPINH1, SETBP1, SFRP1, SFRP2, SGCD, SGCZ, SGIP1, SH3D19, SH3GL2, SHOC1, SHROOM3, SHTN1, SIPA1L1, SLC1A2, SLC1A3, SLC22A15, SLC2A1, SLC35F1, SLC4A10, SLC8A1, SLCO5A1, SLIT1, SMC4, SMOC1, SMPD3, SNAP25, SNAP91, SNCA, SNRPN, SNTB1, SNTG1, SORBS2, SORCS2, SORCS3, SORT1, SOX2, SOX3, SOX4, SOX5, SPAG16, SPARC, SPOCK1, SPOCK3, SPRED1, SPRY1, SPTBN1, SRRM3, SRRM4, SSH2, ST18, ST6GALNAC3, ST6GALNAC5, ST7, ST8SIA4, STMN2, STMN4, STS, SYN3, SYNDIG1, SYNE2, SYT1, SYT14, TAFA2, TANC1, TENM1, TENM2, TFDP2, TGFB2, THBS1, THRB, THSD4, THSD7A, TLE4, TMEFF1, TMEFF2, TMEM108, TMEM132D, TMEM163, TMPO, TMTC2, TNIK, TOP2A, TOX, TOX3, TPM1, TRIM28, TRIM71, TRPC4, TRPM3, TSHZ2, TSPAN5, TSPAN7, TUBA1A, TUBA1B, TUBB, TXNDC16, UBASH3B, UBE2C, UNC5C, UNC5D, UNC79, USP53, VAV3, VCP, VGF, VMP1, WDFY3, WLS, WNT5B, XKR4, XYLT1, ZC2HC1A, ZFHX3, ZFHX4, ZMAT3, ZMAT4, ZNF385B, ZNF385D, ZNF536, ZNF608, ZNF804A, ZNF827

Column: media-1.xlsx-Supplementary_Table_8-gene
Caption: with marker genes that were enriched for ribosomal genes were filtered from the data (**Supplementary Tables 1**)
Genes (33): ACBD4, ADAM11, ARHGAP27, ARL17B, ATXN7L3, C1QL1, CRHR1, DBF4B, DCAKD, EFCAB13, EFTUD2, FAM171A2, FMNL1, FZD2, GFAP, GPATCH8, GRN, ITGB3, KANSL1, KIF18B, LRRC37A, LRRC37A2, MAP3K14, MAPT, NMT1, NSF, PLCD3, PLEKHM1, RPRML, RUNDC3A, TBKBP1, WNT3, WNT9B

Column: media-1.xlsx-Supplementary_Table_17-gene
Caption: with marker genes that were enriched for ribosomal genes were filtered from the data (**Supplementary Tables 1**)
Genes (16): ARL17A, ARL17B, C1QL1, DCAKD, EFTUD2, GFAP, HEXIM1, KANSL1, KIF18B, MAP3K14, MAPT, NMT1, NSF, PLCD3, PLEKHM1, WNT3

Column: media-1.xlsx-Supplementary_Table_18-ANN_0_GENE
Caption: with marker genes that were enriched for ribosomal genes were filtered from the data (**Supplementary Tables 1**)
Genes (9): ARHGAP27, FAM187A, FMNL1, HEXIM1, KANSL1, MAP3K14, MAPT, PLCD3, WNT9B
